Paper: PMC3831884
Gene lists read by software from the paper's tables and supplementary files (Rummagene). Names were converted to human gene symbols, whatever the organism studied; row order is not kept.

Column: v1.xml-Table_1-Brain_Region_Micropunch
Genes (7): MC5R, TRH, POMC, BDNF, GHSR, NHLH2, MC4R
